Paper: PMC13684624
Source: Rummagene, which extracts columns of genes from supplementary tables. Genes are given as human symbols even where the study used another organism, and not in the table's order.

Column: NIHPP2026.09.01.748640V1-supplement-1.pdf-6-RRM2
Genes (21): SMARCA4 MDM2 ITGA6 GAPDH CDK6 ITGA5 TCEAL1 ITGB3 ITGB5 YAP1 ITGB1 ITGAV MYC DNMT1 ITGB8 PTK2 ITGA3 ITGA1 ITGA2 CDK4 SKP2

Column: NIHPP2026.09.01.748640V1-supplement-1.pdf-8-PTPN11
Genes (5): CRKL RAC1 ELMO2 CDC42 CRK
